Source: Rummagene, which extracts columns of genes from supplementary tables. Genes are given as human symbols even where the study used another organism, and not in the table's order.

Genes (10): AKT1, CTNNB1, ESR1, GRB2, JUN, MAPK1, MAPK3, SRC, STAT3, TP53
Column: v1.xml-Table_3-Degree_Gene; v1.xml-Table_3-MNC_Gene

Genes (10): AKT1, EGFR, ESR1, HIF1A, JUN, MAPK1, MAPK3, SRC, STAT3, TP53
Column: v1.xml-Table_3-MCC_Gene

Paper: PMC13769050
